Paper: PMC8460300
Source: Rummagene, which extracts columns of genes from supplementary tables. Genes are given as human symbols even where the study used another organism, and not in the table's order.

Column: ad-12-7-1658.nxml--Factors
Caption: we canvass factors in the literature that may regulate cGAS (Table 1) and STING (**Table 2**)  The regulation factors of STINGTRIM56TRIM32MUL1AMFRTRIM30αRNF5TRIM29RNF26MYSM1USP49USP20CYLDUSP21USP13EIF3S5TRIM38SENP2ULK1PTPN1/2PPM1AS6K1TOLLIPNLRC3NLRX1ZDHHC1TMEM203TMED2
Genes (25): NLRC3 NLRX1 TRIM32 ZDHHC1 TRIM29 USP20 ULK1 USP49 MUL1 TOLLIP EIF3F RNF5 MYSM1 SENP2 RPS6KB1 TRIM56 CYLD TMEM203 TMED2 PPM1A AMFR TRIM38 USP13 RNF26 USP21
